Paper: PMC4206838 (part 2 of 3)
Source: Rummagene, which extracts columns of genes from supplementary tables. Genes are given as human symbols even where the study used another organism, and not in the table's order.

Column: ncomms6283-s2.xlsx-DC_modules_GSEA_Geneset-M34_2
Caption: Supplementary Data 1 [Gene Set Modules]Supplementary Data 1
Genes (37): NDUFA8, PLEKHB2, ZDHHC8, KIDINS220, SNX27, PGRMC1, CEPT1, CDC16, PCNT, CEP63, MCM3AP, IARS2, NUP37, RNF135, DCTN1, HECTD1, QSOX1, COA3, METAP2, BICD2, KIAA2013, PACSIN2, FAM20B, MRPL37, AP3S1, TNS3, SF3A2, MKKS, AURKAIP1, SUCLG1, MRPS22, TACC1, HDAC2, NUCB1, MRI1, ANKS1A, EFCAB14

Column: ncomms6283-s2.xlsx-DC_modules_GSEA_Geneset-M34_3
Caption: Supplementary Data 1 [Gene Set Modules]Supplementary Data 1
Genes (28): RTF2, DPP7, ELOB, PRICKLE4, BLOC1S1, ATP5F1D, NDUFB10, RPS3, LAMTOR2, SLC25A5, ACAA1, PRDX5, EIF3K, ZNHIT1, NDUFB7, APH1A, UQCRH, PIN1, RWDD1, NSA2, TRABD, RPL17, SYT11, LSM5, ATP6V0B, NUDT14, ESD, POLR2F

Column: ncomms6283-s2.xlsx-DC_modules_GSEA_Geneset-M34_4
Caption: Supplementary Data 1 [Gene Set Modules]Supplementary Data 1
Genes (34): FAM107B, ZSWIM6, PTOV1, RBL2, SERINC3, IL13RA1, ATXN1, PRPF8, SMARCA4, PLEKHM2, TBC1D9B, RAB7A, DERA, ALKBH5, KLHL12, APH1B, MKLN1, GABARAPL1, ATP6AP1, PTTG1IP, WDR37, CKAP5, UBAP1, IQSEC1, TNRC6B, TBC1D15, RXRB, WBP1L, CCDC93, AP4B1, TLN1, EML3, MTMR14, SND1

Column: ncomms6283-s2.xlsx-DC_modules_GSEA_Geneset-M34_5
Caption: Supplementary Data 1 [Gene Set Modules]Supplementary Data 1
Genes (24): TDRD7, METTL1, CDC42SE1, GLIPR2, N4BP2L1, CD86, CD70, MRPL14, CAMK1G, YBX3, BIRC3, CDK2, GPBP1, S100A3, RRAGC, TBC1D13, SPRED2, SLC5A6, NECTIN2, CYB5A, MGLL, GBGT1, AP2M1, PDCD5

Column: ncomms6283-s2.xlsx-DC_modules_GSEA_Geneset-M34_6
Caption: Supplementary Data 1 [Gene Set Modules]Supplementary Data 1
Genes (21): MAPK3, GNAI2, ETFB, JTB, AAMDC, ATP5PB, ATP6AP2, EIF3E, ATRAID, HAGH, G6PD, RRAS, ARPC1B, MAN1B1, BOLA2, TMEM126B, TOMM20, SCD, COPS3, UFC1, EPN1

Column: ncomms6283-s2.xlsx-DC_modules_GSEA_Geneset-M34_7
Caption: Supplementary Data 1 [Gene Set Modules]Supplementary Data 1
Genes (20): UBB, IL2RA, RHBDF2, MT1H, SLC41A2, MRPL46, LDLR, C2CD4B, PDPN, ANAPC5, MVP, CA12, TFPI, LXN, PFKP, BHLHE40, SLC7A11, SZRD1, ARL4A, FNDC3B

Column: ncomms6283-s2.xlsx-DC_modules_GSEA_Geneset-M34_8
Caption: Supplementary Data 1 [Gene Set Modules]Supplementary Data 1
Genes (20): NRDC, RPAIN, GHITM, PANK2, NSMCE2, RAB32, IDH3G, DNAJC8, SIL1, AARS1, PUM2, EMILIN2, TLE4, WNK1, PDXDC1, TCF25, IDH3B, TBC1D2B, CCNI, ARHGEF18

Column: ncomms6283-s2.xlsx-DC_modules_GSEA_Geneset-M34_9
Caption: Supplementary Data 1 [Gene Set Modules]Supplementary Data 1
Genes (20): TRAPPC4, SUZ12, CD2BP2, SDHA, PHRF1, SIN3A, BEX4, CYTIP, ACLY, ARL2BP, LSM1, SUMO3, PIAS4, POLR2H, RNF34, ASH2L, ADPGK, WDR82, PRR14, AIRE

Column: ncomms6283-s2.xlsx-DC_modules_GSEA_Geneset-M34_11
Caption: Supplementary Data 1 [Gene Set Modules]Supplementary Data 1
Genes (15): FCGR2A, MYPOP, SUSD6, TOM1, GRINA, INSIG2, AZIN1, MAP3K4, AKNA, SLC7A7, SIRPA, OSCAR, DTX2, ITGA5, MCL1

Column: ncomms6283-s2.xlsx-DC_modules_GSEA_Geneset-M34_12
Caption: Supplementary Data 1 [Gene Set Modules]Supplementary Data 1
Genes (14): NOPCHAP1, TOB1, CRKL, SEMA4D, HDAC3, PPCS, MBP, KCTD6, CISH, SQLE, MAP7D1, RNMT, ARID3A, FDFT1

Column: ncomms6283-s2.xlsx-DC_modules_GSEA_Geneset-M34_13
Caption: Supplementary Data 1 [Gene Set Modules]Supplementary Data 1
Genes (16): CTSS, SMCO4, CPQ, GATM, PDK4, MOB3B, LRRC25, LIPA, TFIP11, LILRA6, CD163L1, OLFML2B, PLTP, CLEC12A, SNX5, EPAS1

Column: ncomms6283-s2.xlsx-DC_modules_GSEA_Geneset-M34_14
Caption: Supplementary Data 1 [Gene Set Modules]Supplementary Data 1
Genes (11): CERS6, IL7R, ERICH1, P3H2, MYOF, LCP1, CD86, NIBAN1, ACTN4, TNFSF13B, HLA-F

Column: ncomms6283-s2.xlsx-DC_modules_GSEA_Geneset-M35_1
Caption: Supplementary Data 1 [Gene Set Modules]Supplementary Data 1
Genes (49): DPYSL2, PTBP3, SLC12A9, EPRS1, RASA1, ADSS2, UFSP2, TRIB1, PPP2R5C, NUBP1, RBMX, ZFP36L1, ILK, TMEM87A, DCAKD, ADCY3, PLEK, LAMP2, MTSS1, GNA13, TRAPPC11, DDX39A, TMEM176A, ACOT13, NCOA1, RBM47, FERMT3, PITHD1, AFTPH, GNL2, JUND, GDI2, IMMT, TMED3, TIFAB, RPA1, CDC42SE2, DCTPP1, MRPL13, SQSTM1, ANKRD11, ARMH3, VPS41, ZMPSTE24, UBQLN1, CAPRIN1, TUBB, FEM1A, ZYX

Column: ncomms6283-s2.xlsx-DC_modules_GSEA_Geneset-M35_2
Caption: Supplementary Data 1 [Gene Set Modules]Supplementary Data 1
Genes (40): UBE2I, TRIOBP, TXNRD1, PSMD4, SPEN, MED16, TRIM33, RASSF2, PBDC1, RNPS1, SLC39A3, SIAH1, RAB5B, SWAP70, BRMS1, SF3B2, DPF2, RBM23, ZNF317, ZNF787, POLDIP3, PSMD6, SCAND1, UIMC1, ZBTB33, RIT1, CCDC90B, RAB8A, SCYL1, LZTR1, SLC61A1, PSMB5, TMED1, RRP36, TMEM203, MOB3A, CPSF3, NCOR2, MRPL18, TMUB1

Column: ncomms6283-s2.xlsx-DC_modules_GSEA_Geneset-M35_4
Caption: Supplementary Data 1 [Gene Set Modules]Supplementary Data 1
Genes (25): CLINT1, GNG5, PSMA4, OAS2, ARL6IP6, ATL3, CLEC2D, HLA-DOB, C19orf12, CGN, IDO2, RAB2B, MVB12B, UPB1, PSME1, NUAK2, HIGD1A, DPH3, NBL1, TMEM268, PPM1K, PDGFRL, STK17B, CHST7, IL15

Column: ncomms6283-s2.xlsx-DC_modules_GSEA_Geneset-M35_5
Caption: Supplementary Data 1 [Gene Set Modules]Supplementary Data 1
Genes (25): CSF3, CHMP5, AIFM1, TLR4, MPZL1, SERPINB7, GCH1, NT5E, NCK2, SRGN, MB21D2, CD99, ACSL5, IL10, BNIP3, CASP1, CASP4, TNFRSF6B, ETS1, GFPT2, CSF2, ADIRF, PARVB, ITGA9, MMP12

Column: ncomms6283-s2.xlsx-DC_modules_GSEA_Geneset-M35_6
Caption: Supplementary Data 1 [Gene Set Modules]Supplementary Data 1
Genes (28): SLC3A2, H1-10, ADCK2, SIPA1L2, ANKRD37, HMGCR, NARF, CTSH, MRPL34, USP5, NCLN, UBE2E3, RNH1, DNASE1L1, AKIRIN2, BRWD1, PRPSAP2, CDK4, HMGB2, SEPHS2, PLEKHA2, TRPV2, FASN, ATP6V1H, DSC2, CA2, CHMP2B, CBL

Column: ncomms6283-s2.xlsx-DC_modules_GSEA_Geneset-M35_7
Caption: Supplementary Data 1 [Gene Set Modules]Supplementary Data 1
Genes (21): P2RY11, C2CD5, ALDH3B1, MBNL2, MPPE1, STX10, PAQR4, CD302, SNRPN, ALAD, IRAG2, TMEM97, PON2, MCEE, CHN2, REPS2, CLN3, PLCL2, ETFRF1, BTK, FCN1

Column: ncomms6283-s2.xlsx-DC_modules_GSEA_Geneset-M35_8
Caption: Supplementary Data 1 [Gene Set Modules]Supplementary Data 1
Genes (17): SERPINB2, NLRP3, TMEM158, VEGFA, MMP19, RCAN1, APRT, CCL2, SERPINB8, RUBCNL, CD44, BID, NIPA1, FOXO3, INSIG1, SMS, CD47

Column: ncomms6283-s2.xlsx-DC_modules_GSEA_Geneset-M35_9
Caption: Supplementary Data 1 [Gene Set Modules]Supplementary Data 1
Genes (15): PHPT1, SPINT2, THAP12, TMEM9B, LAMTOR2, HACD2, TYROBP, DCAF6, ADM, COMMD4, COX5A, TCEAL4, CDK2AP1, NHP2, MPC1

Column: ncomms6283-s2.xlsx-DC_modules_GSEA_Geneset-M35_10
Caption: Supplementary Data 1 [Gene Set Modules]Supplementary Data 1
Genes (19): CXCL6, PLD1, SH3PXD2B, FCER1G, PLOD2, PMP22, STOM, SIGLEC14, ABCF1, CA12, TFPI, FTH1, NXF1, HBEGF, S100A8, TREM1, IRAK3, DENND3, LAIR1

Column: ncomms6283-s2.xlsx-DC_modules_GSEA_Geneset-M35_11
Caption: Supplementary Data 1 [Gene Set Modules]Supplementary Data 1
Genes (20): OSBPL9, TFG, RAB8B, TUBB, XPNPEP1, BTN2A1, MRPL27, HMGCS1, SLC15A4, CTNNA1, FNDC3B, RNF115, CELF2, CCNDBP1, MTFP1, HLA-B, TMEM131L, ASMTL, PRPSAP1, PSMA5

Column: ncomms6283-s2.xlsx-DC_modules_GSEA_Geneset-M35_12
Caption: Supplementary Data 1 [Gene Set Modules]Supplementary Data 1
Genes (19): STXBP2, MANBA, SKIC8, MRPL35, PRKCB, ACVR1B, RALY, TADA3, USP24, OSTF1, IDH3B, NOSIP, RPP21, RING1, LASP1, SPHK2, DOCK8, EXOSC1, UROD

Column: ncomms6283-s2.xlsx-DC_modules_GSEA_Geneset-M35_13
Caption: Supplementary Data 1 [Gene Set Modules]Supplementary Data 1
Genes (17): ARHGEF2, ZBTB32, MOV10, ALCAM, RAP2C, HIVEP1, CASP7, IL12A, TLCD3A, ADGRE2, TUBB6, UBB, PTGIR, HSD11B1, RNF213, TARP, PVR

Column: ncomms6283-s2.xlsx-DC_modules_GSEA_Geneset-M35_14
Caption: Supplementary Data 1 [Gene Set Modules]Supplementary Data 1
Genes (17): ABHD12, PSMC6, ATOSB, GCA, BCL6, DUSP12, PDCD10, SDAD1, GPR68, LAMTOR3, EIF5, MALSU1, IVNS1ABP, C8orf76, SSR1, TPM3, CASP3

Column: ncomms6283-s2.xlsx-DC_modules_GSEA_Geneset-M35_15
Caption: Supplementary Data 1 [Gene Set Modules]Supplementary Data 1
Genes (14): BIN1, ANXA1, EZR, TMEM14C, INPPL1, IDS, GSTK1, ARL6IP5, IDH2, NFE2, CCDC6, ACOT7, ZNF428, MBP

Column: ncomms6283-s2.xlsx-DC_modules_GSEA_Geneset-M35_16
Caption: Supplementary Data 1 [Gene Set Modules]Supplementary Data 1
Genes (11): HK2, GLIPR1, FXYD5, EMP1, CCL14, RNASET2, ACSL4, TENT5A, CD69, PLAU, PIK3CB

Column: ncomms6283-s2.xlsx-DC_modules_GSEA_Geneset-M35_17
Caption: Supplementary Data 1 [Gene Set Modules]Supplementary Data 1
Genes (12): CSRP2, CDKN1A, PIM2, NFE2L2, ID2, CYRIA, FNBP1, CYTH1, TANK, IER5, TGIF1, ERICH1

Column: ncomms6283-s2.xlsx-DC_modules_GSEA_Geneset-M36_1
Caption: Supplementary Data 1 [Gene Set Modules]Supplementary Data 1
Genes (81): KHSRP, CWF19L1, RUSF1, EIF2B1, DYNC1I2, GIT2, APAF1, MMGT1, PLEKHO1, UBXN1, MAPK8IP3, KLHL36, CNOT1, MMADHC, BAZ2B, RPP25L, POLR3C, ABHD16A, RMDN3, WDR18, ZFAND2B, CLNS1A, DHRS7, COP1, CRLF3, VPS16, UBAC2, KDM3B, RBM14, UBE2M, GAB2, SEC31A, RAPGEF1, CDKN1B, FBXO21, CDC40, TSG101, NUDC, IK, EXOC7, FAM13B, LAMP2, GLA, COASY, PPP2R1A, SUPT4H1, VDAC3, TRAPPC3, SHC1, NFYC, MRPL45, PMPCB, FBXW11, TSEN34, DHX40, ZNF672, GEMIN4, ZZEF1, ZFP91, SLC9A1, SGK3, COMMD7, SPTLC1, LRRC41, MRPL22, PTTG1IP, STXBP3, SS18L2, SLC8B1, STOML2, NCOA6, ZSWIM8, NOA1, NDUFS4, DNAJA2, CCDC32, PRPF31, YIPF3, AFMID, DCTN5, ASXL2

Column: ncomms6283-s2.xlsx-DC_modules_GSEA_Geneset-M36_2
Caption: Supplementary Data 1 [Gene Set Modules]Supplementary Data 1
Genes (31): CD99L2, AMFR, NDUFB11, AKIP1, POLR2I, EIF3F, SLC25A3, DGCR6, GPS1, ATP6V0D1, ATPAF1, BABAM1, H3-3A, UROS, IMPDH2, SLC2A8, TMEM230, CDK5RAP3, ZBTB48, ARPC4, AP1S2, APEH, FBL, NDUFA2, VASH1, MYADM, BCKDHA, BLOC1S6, MPV17, STX8, AKT1

Column: ncomms6283-s2.xlsx-DC_modules_GSEA_Geneset-M36_3
Caption: Supplementary Data 1 [Gene Set Modules]Supplementary Data 1
Genes (25): KDELR1, CNOT7, YPEL5, TUBA1A, ST13, RBIS, SARNP, HACD2, RAB5IF, TRAPPC1, GTPBP6, NDUFS8, CDK5RAP3, SCFD1, TMEM14B, CERS2, PSMC5, HMGN1, RNASEK, DPY30, VPS28, ERH, ATP5F1C, TRMT5, DEGS1

Column: ncomms6283-s2.xlsx-DC_modules_GSEA_Geneset-M36_5
Caption: Supplementary Data 1 [Gene Set Modules]Supplementary Data 1
Genes (30): NKTR, GUCD1, ATP2A2, SAP30L, AKAP17A, COPB2, CGGBP1, DYNC1LI2, YJU2B, PNISR, MRPS18C, NDST2, CEBPB, CCDC50, IL10RB, ENG, EFR3A, YY1AP1, EEF2K, SYVN1, CPT2, RNF38, SBF1, CLK1, FAM120B, ZC3H7A, FAF2, DDX1, POM121C, ZFYVE26

Column: ncomms6283-s2.xlsx-DC_modules_GSEA_Geneset-M36_6
Caption: Supplementary Data 1 [Gene Set Modules]Supplementary Data 1
Genes (25): LEPROTL1, SNRPN, CYBB, DPM3, MAST3, HDDC3, SORL1, SEL1L3, RASSF5, CNN2, NDRG3, IRF2BPL, CHCHD7, PRDX1, CD163, RIN2, CRELD2, CALR, CD300LF, FAM156B, PFDN5, CRYL1, RPL8, RNASE4, PMM1

Column: ncomms6283-s2.xlsx-DC_modules_GSEA_Geneset-M36_7
Caption: Supplementary Data 1 [Gene Set Modules]Supplementary Data 1
Genes (25): FERMT3, NOD2, SLC2A3, BNIP3L, METRNL, HSPH1, VMP1, TIPARP, LAMP1, CNDP2, IFNAR1, A2M, HK1, INF2, ATP1B1, BANP, ATG14, ERO1A, GNA15, IRAK1, LGALS8, SPRED1, ALDOA, TBC1D9B, HERC1

Column: ncomms6283-s2.xlsx-DC_modules_GSEA_Geneset-M36_9
Caption: Supplementary Data 1 [Gene Set Modules]Supplementary Data 1
Genes (24): FOXO4, ARRDC2, VPS26A, MAD1L1, CCDC28A, CTSH, ZNF511, MID1IP1, CCNY, CMIP, ESYT2, TPST2, NCKIPSD, SGSM2, VKORC1, APOO, DDT, HNRNPUL1, TMEM50B, MSRB2, CERS2, NOP53, REXO2, ADIPOR1

Column: ncomms6283-s2.xlsx-DC_modules_GSEA_Geneset-M36_10
Caption: Supplementary Data 1 [Gene Set Modules]Supplementary Data 1
Genes (20): ERLEC1, ARF4, H2AC18, KLF6, H2BC12, ZSWIM4, CD44, CBLN3, H2AC20, H2BC21, MSANTD3, DBI, MGST1, H2AC19, IDS, XYLT2, PGAM1, ARHGAP4, R3HDM4, MUCL1

Column: ncomms6283-s2.xlsx-DC_modules_GSEA_Geneset-M36_11
Caption: Supplementary Data 1 [Gene Set Modules]Supplementary Data 1
Genes (12): LILRB5, LAMP2, CD74, HLA-DRB1, GNPTG, ANTXR2, HLA-DPA1, CSF3R, SUOX, C1QA, CD52, SMIM14

Column: ncomms6283-s2.xlsx-DC_modules_GSEA_Geneset-M36_12
Caption: Supplementary Data 1 [Gene Set Modules]Supplementary Data 1
Genes (17): TNFSF9, ARL8B, SMG7, EZH2, NSUN2, SELENOS, SOCS3, MAMLD1, LILRA5, SBNO2, PSMA3, P2RX7, BATF, PI4K2B, UBE2E1, PSMA6, CLIC4

Column: ncomms6283-s2.xlsx-DC_modules_GSEA_Geneset-M36_13
Caption: Supplementary Data 1 [Gene Set Modules]Supplementary Data 1
Genes (16): EPDR1, POMGNT1, NIT2, NAV1, PRMT1, GAS6, HPRT1, TRIR, DUSP22, TENT4A, AGK, ASMTL, CLPTM1, STAT3, ANXA6, GLS

Column: ncomms6283-s2.xlsx-DC_modules_GSEA_Geneset-M36_14
Caption: Supplementary Data 1 [Gene Set Modules]Supplementary Data 1
Genes (17): MRPL51, TTL, TXNDC17, SET, CSRP1, IAH1, PTPMT1, SELENOW, GPN1, RUSC1, RAB5IF, ADD1, MRPL21, TSPAN17, SUMO2, NDUFA6, PPP1CB

Column: ncomms6283-s2.xlsx-DC_modules_GSEA_Geneset-M36_15
Caption: Supplementary Data 1 [Gene Set Modules]Supplementary Data 1
Genes (17): DBNL, PTPA, COMMD1, SLC25A25, TOR1AIP1, ARHGAP10, ANKRD13A, ISCU, AXIN1, WBP11, XPC, PANK2, ARHGAP22, OLR1, PRR13, ABI3, CCNG2

Column: ncomms6283-s2.xlsx-DC_modules_GSEA_Geneset-M36_16
Caption: Supplementary Data 1 [Gene Set Modules]Supplementary Data 1
Genes (17): FHOD1, KCNK13, ARHGEF3, SLBP, ZNF296, PUM1, NET1, ABL1, CHAMP1, SETD2, RSPRY1, SASH3, ATP5PD, CSF2RA, UPF2, SERTAD3, PIP4P1

Column: ncomms6283-s2.xlsx-DC_modules_GSEA_Geneset-M36_17
Caption: Supplementary Data 1 [Gene Set Modules]Supplementary Data 1
Genes (13): BOLA2, NDUFA12, EMC3, NDUFB8, PRDX3, TMEM134, MRPS21, SLC25A39, WDR83OS, MRPL3, NDUFA11, MRPL23, NDUFS5

Column: ncomms6283-s2.xlsx-DC_modules_GSEA_Geneset-M36_18
Caption: Supplementary Data 1 [Gene Set Modules]Supplementary Data 1
Genes (12): SLC75A1, EIF1B, COX14, CDV3, CYTH4, ZNF207, ANO6, CHIC2, ELF4, TNFRSF10B, SLC43A2, BRSK1

Column: ncomms6283-s2.xlsx-DC_modules_GSEA_Geneset-M36_19
Caption: Supplementary Data 1 [Gene Set Modules]Supplementary Data 1
Genes (9): ZNF524, RHOT1, CBX3, NPRL2, INTS9, OPN3, KLHDC2, AFF1, SCPEP1

Column: ncomms6283-s2.xlsx-DC_modules_GSEA_Geneset-M37_1
Caption: Supplementary Data 1 [Gene Set Modules]Supplementary Data 1
Genes (119): WRNIP1, EIF4A2, PSMD10, CAP1, RPE, PSMD2, SAE1, PIGC, HSPA1A, PAN3, VCF1, KHDRBS1, CHMP4A, KDM5B, CYC1, TRAPPC8, PGRMC2, DRG1, SLC39A1, PACC1, VPS26C, SRF, NFE2L1, EGLN2, AKAP13, BECN1, SMAP2, DIABLO, HNRNPUL2, PPP3CB, NELFB, RANBP3, MLLT10, STAU1, NQO2, RETREG2, PBX2, COMMD2, KDM3A, DBNL, TMEM115, PDE6D, BCAP31, URM1, THOC7, EOLA1, VPS37C, CHD4, ARHGAP25, HNRNPL, SMARCC1, U2AF2, RFX5, PPP2R5E, GLOD4, UBQLN2, RIC8A, RBM47, MTDH, KEAP1, PPHLN1, NDUFV2, SPG11, APEX2, PTBP1, ZC3H4, PUF60, CASC3, CYB5B, STK38, MIDEAS, VRK3, PPP4R3A, PSMD4, RHOG, CS, OARD1, PRKAR1A, MRPS30, HPS5, WAC, IMP4, HDGF, NBPF10, PDHA1, SLC30A9, BCL2L12, CMTM6, PCK2, RBM42, SNX17, HARS1, DEGS1, RGL1, PSMD1, UBAP2L, DCTPP1, NSF, NAE1, AIMP2, XPO1, BRD2, LRP10, SEC22C, DPAGT1, IKBKG, CHFR, ZDHHC16, DYRK1A, PCBP1, SYNCRIP, TRAK1, ZCCHC9, TSR2, SCAMP3, SMARCC2, PCNX4, PGD, EXOSC10

Column: ncomms6283-s2.xlsx-DC_modules_GSEA_Geneset-M37_2
Caption: Supplementary Data 1 [Gene Set Modules]Supplementary Data 1
Genes (58): LAIR2, RELA, FAM43A, MLKL, EHBP1L1, SERTAD1, CEP350, PRKCH, STARD3NL, CDC42EP2, SLC39A8, RGL4, CLIC4, ZDHHC9, SEC61G, HEY1, BHLHE22, BCL11A, CANT1, SERPINB4, IGFBP7, RETREG1, MMP3, MAPKAPK2, ANGPTL4, RCSD1, TSC22D2, MAP2K1, RHOQ, CYBA, EREG, ACLY, GNG8, ADRB2, SLC8A3, RBMS1, PRR5, GABPB2, UBA6, ETS1, FCAMR, RIMOC1, SMIM3, CD82, UPP1, RILPL2, FERMT2, SPACA6, JUN, KIAA1191, MMP1, CREG1, TSC22D1, ERGIC1, C2CD4B, CXCL6, RHOC, LAMC1

Column: ncomms6283-s2.xlsx-DC_modules_GSEA_Geneset-M37_3
Caption: Supplementary Data 1 [Gene Set Modules]Supplementary Data 1
Genes (51): MAP7D1, RDH14, SRSF4, TIGAR, SEC24C, NUCLEOLIN, G3BP2, CSNK1D, RRP7A, TERF2IP, SLC2A1, PAIP2, MIDN, PSMD7, OGA, E2F4, NEK6, ABRAXAS2, TRPC4AP, CCM2, ZNF22, CDC42EP4, EIF4A1, CEBPZ, NGRN, BAG5, ZBED1, STARD7, GMIP, CCAR2, SMARCD1, TGFA, UBP1, RAB35, FBRS, SLC16A3, ATXN7L3, RMC1, UNC93B1, ARPC3, RBSN, KHDC4, GGNBP2, WAC, PHF20L1, MRPL18, RIPOR1, GTF2E2, LUZP1, HARS2, RRBP1

Column: ncomms6283-s2.xlsx-DC_modules_GSEA_Geneset-M37_5
Caption: Supplementary Data 1 [Gene Set Modules]Supplementary Data 1
Genes (36): BUD31, PSMB10, MMS19, RBMS1, ZMYM6, ADPRS, BTG1, TWSG1, TTC4, CSNK1E, PELO, RIMOC1, TMEM140, HGS, ZFP36, GSTO1, CLK3, ADIPOR1, EHD4, HCK, YEATS2, P4HA2, NPTN, SGK3, NUP62, GTPBP4, VCP, HNRNPA2B1, MMP9, CHSY1, ST3GAL1, RPA2, PGK1, PSMD12, SLAMF9, PRDM1

Column: ncomms6283-s2.xlsx-DC_modules_GSEA_Geneset-M37_6
Caption: Supplementary Data 1 [Gene Set Modules]Supplementary Data 1
Genes (33): MRPL54, CHMP1B, HADHB, HDAC1, VMA22, RPA1, CCDC92, TMEM205, POLR2G, NUDT5, GALNT11, SLX1A, AMZ2, MDH1, EMC4, PPHLN1, STK25, ATP6V0E1, RAP2A, CLDND1, PAK2, EIF4G2, URI1, TRPT1, EBNA1BP2, RAB5IF, PSMB3, CNIH1, DHPS, TALDO1, CLTA, PGLS, MED29

Column: ncomms6283-s2.xlsx-DC_modules_GSEA_Geneset-M37_7
Caption: Supplementary Data 1 [Gene Set Modules]Supplementary Data 1
Genes (21): NAXE, ACOX3, PTP4A2, ATP5MC1, NUCKS1, SLC25A43, UBE2F, CRIP1, RAB5C, DCTN3, TOMM6, H4C3, ANAPC11, BSG, NDUFA3, RPS15, RALY, ATP6V0B, ARF5, SH3KBP1, KIF22

Column: ncomms6283-s2.xlsx-DC_modules_GSEA_Geneset-M37_8
Caption: Supplementary Data 1 [Gene Set Modules]Supplementary Data 1
Genes (24): RBBP6, KANK1, SELENOK, PGAM4, ANKRD28, ACTB, PPP1R15A, IFIT1, RYBP, PGAM1, RAB24, RNF149, SMOX, SPAG9, RIGI, TNFSF8, FOXO3, SERPINB8, SGPL1, PRDM8, PDGFB, AIM2, SLC71A2, TJP2

Column: ncomms6283-s2.xlsx-DC_modules_GSEA_Geneset-M37_9
Caption: Supplementary Data 1 [Gene Set Modules]Supplementary Data 1
Genes (25): FRMD8, ACTB, EIF6, RUFY3, ATF6, MOB1A, CTNNA1, CTNNB1, HFE, MLLT6, HNRNPDL, CLEC16A, ANXA7, PKM, CCT7, TYMP, SEC23B, PGM1, KPNB1, HLA-C, CDK7, PSMB4, EDEM1, LYSET, MYO9B

Column: ncomms6283-s2.xlsx-DC_modules_GSEA_Geneset-M37_10
Caption: Supplementary Data 1 [Gene Set Modules]Supplementary Data 1
Genes (23): CMTM3, PALLD, FAM89B, MIS18BP1, IL27RA, LPCAT3, NME4, DYNLL1, TCEAL9, PLEKHB2, FKBP1A, DIAPH1, FBXL20, WDR81, CYB561D2, EIF4G3, PDCD4, CD200R1, CAMK1D, RAP1GDS1, TPMT, RPL26, ODC1

Column: ncomms6283-s2.xlsx-DC_modules_GSEA_Geneset-M37_12
Caption: Supplementary Data 1 [Gene Set Modules]Supplementary Data 1
Genes (23): P4HB, FXYD6, BAALC, VEGFA, TNC, SLC16A10, EDN1, LILRB4, SLCO4A1, ACVRL1, MARCO, PSTPIP2, RALGAPA1, ACSL5, GPR84, USP18, DDX60, CTNNBL1, RHOU, PLAT, CHD7, DCP1A, PLPP3

Column: ncomms6283-s2.xlsx-DC_modules_GSEA_Geneset-M37_13
Caption: Supplementary Data 1 [Gene Set Modules]Supplementary Data 1
Genes (21): TRADD, TAGLN2, NAA25, ANXA6, RASSF4, TMEM120A, MARCKSL1, MTMR4, BCL2, ABCA6, TOMM5, CXCL13, TUBA1C, LAMP5, FBN2, RANGAP1, CCT2, PPP1R14B, TRIM69, ALOX15B, SLC50A1

Column: ncomms6283-s2.xlsx-DC_modules_GSEA_Geneset-M37_14
Caption: Supplementary Data 1 [Gene Set Modules]Supplementary Data 1
Genes (16): STARD8, CHST13, MS4A7, SDC2, MAP7, ZCCHC7, CFH, PPP1R14A, MS4A4A, SLC40A1, ARID5B, ANKRD20A1, PYROXD2, NMNAT3, MAT2B, PCSK5

Column: ncomms6283-s2.xlsx-DC_modules_GSEA_Geneset-M37_15
Caption: Supplementary Data 1 [Gene Set Modules]Supplementary Data 1
Genes (19): SIGLEC1, BST2, PATL1, TAP2, JADE3, LMNB1, JADE2, APOBEC3F, TMEM123, TRIM5, SSB, RBCK1, CXCL9, SHFL, GSDMD, TRIM21, APRT, STOM, HESX1

Column: ncomms6283-s2.xlsx-DC_modules_GSEA_Geneset-M37_16
Caption: Supplementary Data 1 [Gene Set Modules]Supplementary Data 1
Genes (19): MRPS15, MICOS13, ATP5F1B, ATP5PD, LSM3, CAPNS1, ATP5PO, HSPB1, PRDX5, RPS27, NDUFB2, FAM50A, BANF1, VPS45, NQO1, SOD1, ATP5MF, DGCR6, ATP6V1G1

Column: ncomms6283-s2.xlsx-DC_modules_GSEA_Geneset-M37_17
Caption: Supplementary Data 1 [Gene Set Modules]Supplementary Data 1
Genes (15): MPZL1, SRGN, PARP9, CASP1, MAP3K20, HIF1A, CTHRC1, GRPEL1, TXN, ATF3, STEAP3, CALM1, ANXA5, PABPC4, MSL3

Column: ncomms6283-s2.xlsx-DC_modules_GSEA_Geneset-M37_18
Caption: Supplementary Data 1 [Gene Set Modules]Supplementary Data 1
Genes (17): ZC3H12C, PTGER2, RAB7B, IFNB1, HCAR2, PLEKHF2, DUSP6, RAPGEF2, PDGFB, OTUD1, PHLDA1, ZNF697, CCRL2, C2, UBE2E1, HCAR3, KLF9

Column: ncomms6283-s2.xlsx-DC_modules_GSEA_Geneset-M37_19
Caption: Supplementary Data 1 [Gene Set Modules]Supplementary Data 1
Genes (14): DDIT4, KRT16, HSPA1B, MATK, LHFPL2, TUBB3, SULT1A4, FABP4, CD59, MAT2A, MOSPD3, METRNL, TRIM47, HSPA5

Column: ncomms6283-s2.xlsx-DC_modules_GSEA_Geneset-M37_20
Caption: Supplementary Data 1 [Gene Set Modules]Supplementary Data 1
Genes (14): VHL, LILRB3, PSAP, PILRA, FGR, PPBP, BTF3L4, INF2, SYPL1, DYM, MS4A7, NT5C2, FEZ2, RESF1

Column: ncomms6283-s2.xlsx-DC_modules_GSEA_Geneset-M37_21
Caption: Supplementary Data 1 [Gene Set Modules]Supplementary Data 1
Genes (14): HFE, CYTH1, BUB3, BRPF3, MRPL32, LACTB, RAB21, ACSL3, EPB41L3, TRPC4AP, TIA1, TNFAIP1, TENT2, STK24

Column: ncomms6283-s2.xlsx-DC_modules_GSEA_Geneset-M37_22
Caption: Supplementary Data 1 [Gene Set Modules]Supplementary Data 1
Genes (12): CCDC59, HSPA4, ASAP1, HSPA8, RSL24D1, PTEN, ACTR3, ATRN, FKBP5, GSPT1, TOMM70, RABGGTB

Column: ncomms6283-s2.xlsx-DC_modules_GSEA_Geneset-M38_1
Caption: Supplementary Data 1 [Gene Set Modules]Supplementary Data 1
Genes (88): ALPP, ANKRD30B, INIP, POFUT1, LILRB1, ZNF486, SYAP1, HYPK, ZNF652, MBD4, TRIM13, LDHA, ICA1, GRIPAP1, TMEM17, ZNF14, CDAN1, IFNL2, FOXD4, ZNF682, SEMA3E, OCIAD1, PRXL2A, FOXD4L1, PNPT1, C21orf58, NLRP8, C2orf69, TCAF1, HSD17B7, SLC16A12, MIGA1, IFNL1, HAUS2, TMEM267, EXO5, CCR6, ROCK2, BLZF1, DTWD2, COA8, ZNF786, ZNF549, DNAJC28, CRCP, LILRB3, SLC25A51, SLC4A5, LRRFIP1, PPA2, TNFSF14, IL18, MAGT1, UGP2, ORC6, FAM177A1, ITIH5, SHROOM4, CCDC125, GJC1, CMKLR2, PDE4C, USP49, SLC71A1, CHRNA5, BLOC1S6, LMOD3, XTBD1, XRCC2, F2R, METTL21A, ZNF738, FMC1, EIF2AK4, ZNF430, ZNF674, CREB1, CFAP418, SULT1A1, ZNF69, PIP4K2B, DMC1, GABPB2, FKBP14, IL17RD, NTRK1, MCMDC2, MCM8
